Paper: PMC7029441
Source: Rummagene, which extracts columns of genes from supplementary tables. Genes are given as human symbols even where the study used another organism, and not in the table's order.

Column: 13073_2020_717_MOESM8_ESM.xlsx-Gene-drug_association-gene_sym
Caption: of PDC lines against each genomic or molecular aberration (Fig. 3a and Additional file **8**)  Additional file 8: Table S7. Pharmacogenomic interactions using integrative analysis of drug sensitivity results (AUC) and genomic alterations. The statistical significance was calculated using Wilcoxon rank-sum test
Genes (156): ABL1 AKT1 ALK ALOX12B APC APCDD1 APOBEC3B ARID1A ARID1B ARID2 ATM ATRX AURKA AURKB BCL6 BLM BRAF BRCA1 BRCA2 BRD2 CBFB CCND1 CCND3 CCNE1 CDH1 CDH2 CDK4 CDKN2A CDKN2B CEBPA CHUK CRKL CSF1R CTCF CTNNB1 DAXX DDR2 DNMT1 EGFR EPHA3 EPHA5 EPHA6 EPHA7 EPHB4 ERBB2 ERBB3 ERBB4 ETV1 FANCA FANCF FANCL FBXW7 FGF10 FGF12 FGF14 FGF19 FGF3 FGF4 FGFR1 FGFR2 FGFR3 FGFR4 FLT3 FOXA1 FOXL2 GNA11 GNAQ GNAS GRIN2A GUCY1A2 H3C2 HGF HLA-A HNF1A HOXA3 HRAS IDH1 IDH2 IGF1R IL7R INHBA INSR IRF4 IRS2 ITK JAK1 JAK2 JAK3 KDR KEAP1 KIT KRAS LRP1B MAP2K1 MAP2K2 MDM2 MET MITF MLH1 MPL MTOR MUTYH MYC MYCL NCOR1 NF1 NKX2-1 NOTCH1 NOTCH4 NPM1 PAK5 PDGFRA PDGFRB PDK1 PHLPP2 PIK3C3 PIK3CA PIK3R1 PLCG1 PTCH1 PTCH2 PTEN PTPN11 RAD51C RARA RB1 RET RICTOR ROBO1 ROBO2 ROS1 RPA1 RUNX1T1 SEMA3A SEMA3E SETBP1 SKP2 SMAD2 SMAD4 SMARCB1 SMO SOCS1 SOX10 SOX2 SRC STK11 SYK TNKS2 TOP1 TP53 TRRAP WT1 WWP1 XPO1 ZNF217 ZNF703

Column: 13073_2020_717_MOESM3_ESM.xlsx-Sheet1-Symbol
Caption: To explore the dynamics of pharmacogenomic interactions in gastric cancers, we generated 1**3**  Additional file 3: Table S3. List of major cancer-driver genes and sequencing library information for CancerSCAN
Genes (80): ABL1 AKT1 AKT2 AKT3 ALK APC ARID1A ARID1B ARID2 ATM ATRX AURKA AURKB BCL2 BRAF BRCA1 BRCA2 CDH1 CDK4 CDK6 CDKN2A CSF1R CTNNB1 DDR2 EGFR EPHB4 ERBB2 ERBB3 ERBB4 EZH2 FBXW7 FGFR1 FGFR2 FGFR3 FLT3 GNA11 GNAQ GNAS HNF1A HRAS IDH1 IDH2 IGF1R ITK JAK1 JAK2 JAK3 KDR KIT KRAS MDM2 MET MLH1 MPL MTOR NF1 NOTCH1 NPM1 NRAS NTRK1 PDGFRA PDGFRB PIK3CA PIK3R1 PTCH1 PTCH2 PTEN PTPN11 RB1 RET ROS1 SMAD4 SMARCB1 SMO SRC STK11 SYK TOP1 TP53 VHL
